Gene lists read by software from the paper's tables and supplementary files (Rummagene). Names were converted to human gene symbols, whatever the organism studied; row order is not kept.

Genes (49): A1BG, BEST1, BTBD18, C4B, CCL24, CDH8, DCHS1, DLL1, DNAJC15, DRICH1, EFNA3, ENTPD3, EXPH5, FAM9B, FGD3, FKBP2, GBP5, GMPR, GREM2, HS6ST2, IDI2, IL21R, IL7, KCNS2, LDHAL6B, LGALS9B, LRRC31, LY75, LYPD6, MTNR1A, MZB1, P2RX5, PAK3, PIWIL2, PLPPR1, PNCK, RDH16, RIBC2, RUMY1, SLC10A1, SOCS1, SOX7, TCEA3, TGM1, TIMP3, UNC5B, ZGLP1, ZNF284, ZNF860
Column: main.nxml-Table_2-Gene_ID; main.nxml-Table_2-External_gene_name

Genes (7): CCL24, FAM9B, GBP5, IDI2, IL7, LRRC31, SLC10A1
Column: main.nxml-Table_4-Gene_ID; main.nxml-Table_4-External_gene_name

Paper: PMC11787445
